Gene lists read by software from the paper's tables and supplementary files (Rummagene). Names were converted to human gene symbols, whatever the organism studied; row order is not kept.

Genes (11): EXOC2, GNG2, IRF4, KLF14, KRT5, MC1R, RGS22, RHOU, TGM3, TP53, UBAC2
Column: JDV-33-533-s001.docx-0-Reported_Gene_s
Caption: in a list of 20 candidate SNPs located in 17 different chromosomal regions (Table **S1**)  Table S1. Candidate single nucleotide polymorphisms for basal cell carcinoma or non‐melanoma skin cancer. Table S2. Non‐genetic characteristics of 633 Rotterdam Study patients with a primary BCC. Table S3. Genetic characteristics of 681 Rotterdam Study patients with a primary BCC. Table S4. Associations between non‐genetic predictors and occurrence of superficial first BCC (n = 633). Table S5. Associations between genetic predictors and occurrence of superficial first BCC (n = 681)  Click here for additional data file

Paper: PMC6593991
